Paper: PMC12001121
Source: Rummagene, which extracts columns of genes from supplementary tables. Genes are given as human symbols even where the study used another organism, and not in the table's order.

Column: mmc3.docx-0-Gene_symbol
Genes (228): ABL1, ACE, ACE2, ACTB, ADA, AGTR1, AHR, AKR1B1, AKT1, AKT2, ALB, ALOX5, ALPL, AMPD1, AOC3, APOA1, APOB, APRT, AR, ATF2, ATM, BCL2, BCL2L1, BIRC5, BRAF, BRCA1, CALM1, CAMK2B, CASP1, CASP3, CASP7, CASP8, CASP9, CAT, CAV1, CCND1, CDC37, CDK1, CDK2, CDK5, CDK6, CFLAR, CHEK2, CHUK, COL3A1, COMT, CREB1, CREBBP, CSNK2A1, CSNK2A2, CSNK2B, CTNNB1, CTSB, CYP1A1, CYP1A2, CYP3A4, DNM2, DNMT1, DPP4, DUSP1, E2F1, EDNRA, EDNRB, EGF, EGFR, EP300, EPAS1, EPHX2, ERBB2, ERN1, ESR1, ESR2, EZH2, EZR, F3, F7, FGF2, FLT1, FN1, FOS, FOXO1, FYN, GADD45A, GCG, GCH1, GCLC, GFAP, GHRL, GJA1, GPT2, GRB2, GSK3B, GSR, GSTA3, HBA1, HDAC1, HDAC2, HIF1A, HMOX1, HNF1A, HNF4A, HSP90AA1, HSP90AB1, HSP90B1, HSPA5, HSPB1, HTT, IFNG, IGF1R, IGF2, IGFBP1, IGFBP3, IKBKB, IL10, IL13, IL1B, IL2, IL4, IL6, ILK, IMPDH2, INS, INSR, JAK1, JAK2, JUP, KDR, KIT, LDHA, MAOA, MAOB, MAP2K1, MAPK10, MAPK11, MAPK12, MAPK14, MAPK3, MAPK8, MAPK9, MAPKAPK2, MAPT, MDM2, MET, MKNK1, MMP2, MMP9, MT-CO2, MT-ND6, MTOR, MYC, MYLK, NFE2L2, NFKB1, NFKBIA, NLRP3, NOS1, NOS2, NOS3, NR3C1, NRP1, PAK1, PARP1, PCNA, PDE3A, PDE5A, PDGFRB, PGR, PIK3CA, PIK3CG, PIK3R1, PKLR, PLAT, PLG, PLK1, PPARA, PPARG, PPARGC1A, PPP1CA, PPP1CC, PRKCA, PRKCB, PRKCD, PRKCE, PRKCH, PRKDC, PTEN, PTGS2, PTK2, PTPN1, PTPN11, RAC1, RAD51, RAF1, RARA, RB1, RELA, REN, RHOA, ROCK1, ROCK2, RPS6KA3, RPS6KA5, RPS6KB1, RXRA, SCN5A, SDHA, SGK1, SIRT1, SIRT2, SIRT3, SNCA, SOD1, SOD2, SPP1, SRC, STAT1, STAT3, SYK, TGFB1, TGFB2, TGFBR1, TH, TKT, TLR4, TRAF1, TRPA1, TRPV1, VEGFA
